Paper: PMC8942311
Gene lists read by software from the paper's tables and supplementary files (Rummagene). Names were converted to human gene symbols, whatever the organism studied; row order is not kept.

Column: EC-21-0425.nxml--Gene
Caption: values range of the genes of interest (not shown). Primer sequences are listed in **Table 2**  Primer sequences used for quantitative real-time PCR on human hippocampal tissueFKBP5ReverseGILZPER1SGK1NR3C1NR3C2JDP2SUPV3L1NOS1APMTA2
Genes (10): PER1, NR3C2, MTA2, SUPV3L1, SGK1, NOS1AP, TSC22D3, FKBP5, JDP2, NR3C1
